Gene lists read by software from the paper's tables and supplementary files (Rummagene). Names were converted to human gene symbols, whatever the organism studied; row order is not kept.

Genes (30): CGA CYP11A1 CYP17A1 CYP19A1 FDX1 FDX2 FDXR GNRH2 HSD11B1 HSD11B2 HSD17B11 HSD17B12 HSD17B14 HSD17B2 HSD17B3 HSD3B1 HSD3B2 LHB POMC PRL SERPINA6 SHBG SRD5A1 SRD5A2 SRD5A3 STARD3 STARD3NL STARD4 TSPO TSPOAP1
Column: 12610_2025_Article_254.nxml-Table_2-Gene_classification

Genes (15): CYP19A1 CYP21A2 HSD11B1 HSD11B2 HSD17B1 HSD17B11 HSD17B12 HSD17B2 HSD3B1 HSD3B2 SERPINA6 SHBG SRD5A1 SRD5A2 SRD5A3
Column: 12610_2025_254_MOESM1_ESM.pdf-4-Variable

Genes (6): FDX2 HSD17B1 HSD17B2 POMC SRD5A1 SRD5A3
Column: 12610_2025_254_MOESM1_ESM.pdf-5-Variable

Genes (11): CGA GNRH1 GNRH2 LHB POMC PRL STAR STARD3 STARD3NL STARD4 TSPO
Column: 12610_2025_254_MOESM1_ESM.pdf-6-Unnamed_0

Genes (12): CYP11A1 CYP17A1 CYP21A2 FDX1 FDX2 FDXR HSD11B1 HSD11B2 HSD3B1 HSD3B2 SERPINA6 TSPOAP1
Column: 12610_2025_254_MOESM1_ESM.pdf-7-Unnamed_0

Genes (11): CYP19A1 HSD17B1 HSD17B11 HSD17B12 HSD17B14 HSD17B2 HSD17B3 SHBG SRD5A1 SRD5A2 SRD5A3
Column: 12610_2025_254_MOESM1_ESM.pdf-8-Unnamed_0

Genes (22): CGA CYP11A1 CYP19A1 CYP21A2 FDX1 FDX2 FDXR HSD11B2 HSD17B1 HSD17B12 HSD17B2 HSD17B3 HSD3B1 LHB POMC PRL SERPINA6 SRD5A1 SRD5A3 STAR STARD3 TSPO
Column: 12610_2025_254_MOESM1_ESM.pdf-10-Gene

Genes (12): CYP19A1 HSD11B2 HSD17B1 HSD17B12 HSD17B14 HSD17B2 HSD17B3 HSD3B2 SHBG SRD5A1 SRD5A2 SRD5A3
Column: 12610_2025_254_MOESM1_ESM.pdf-11-Unnamed_0

Genes (13): CGA CYP11A1 CYP17A1 FDX2 GNRH1 GNRH2 HSD3B1 POMC PRL SHBG STAR STARD3NL TSPOAP1
Column: 12610_2025_254_MOESM1_ESM.pdf-11-Gene

Genes (34): CGA CYP11A1 CYP17A1 CYP19A1 CYP21A2 FDX1 FDX2 FDXR GNRH1 GNRH2 HSD11B1 HSD11B2 HSD17B1 HSD17B11 HSD17B12 HSD17B14 HSD17B2 HSD17B3 HSD3B1 HSD3B2 LHB POMC PRL SERPINA6 SHBG SRD5A1 SRD5A2 SRD5A3 STAR STARD3 STARD3NL STARD4 TSPO TSPOAP1
Column: 12610_2025_254_MOESM2_ESM.xlsx-Table_S1-Variable; 12610_2025_254_MOESM2_ESM.xlsx-Table_S2-Variable; 12610_2025_254_MOESM2_ESM.xlsx-Table_S3-Gene_symbol; 12610_2025_254_MOESM2_ESM.xlsx-Table_S5-Variable

Genes (185): AHR AR ATF2 ATF4 BHLHA15 CDX1 CDX2 CEBPA CEBPB CEBPD CEBPG CIITA CREB1 CTBP1 CTNNB1 DDIT3 DLX2 DLX3 DLX4 DLX5 DMTF1 DNMT1 EGR1 ELF3 EPAS1 ERG ESR1 ESR2 ESRRA ETS1 ETS2 ETV6 EWSR1 FEZF1 FLI1 FOS FOXA1 FOXA2 FOXC2 FOXF1 FOXH1 FOXJ1 FOXM1 FOXO1 FOXQ1 GATA1 GATA2 GATA4 GATA5 GATA6 GLI1 GRHL2 GTF3A HDAC1 HIF1A HIF3A HLX HMGA2 HNF1A HNF1B HNF4A HNF4G HOXA1 HOXA2 HOXA7 HOXB2 HOXB7 HOXB9 HR ID1 ID2 ID3 IRF6 JUN JUNB JUND KDM5A LEF1 LHX2 LHX8 LITAF MAFA MECP2 MEF2A MEIS1 MITF MYB MYC MYRF NCOA1 NEUROD1 NEUROD6 NFATC1 NFE2L2 NFIC NFKB1 NFYA NKX2-5 NOTCH1 NR1H3 NR1H4 NR1I3 NR2F2 NR3C1 NR3C2 NR5A2 ONECUT1 PAX1 PAX3 PAX6 PAX9 PBX1 PDX1 PITX2 POU2F1 POU5F1 PPARA PRDM4 PRRX1 PTF1A RARA RARB RARG RELA REST RORA RUNX2 RXRA SALL1 SALL3 SCX SHOX2 SIX1 SMAD1 SMAD2 SMAD3 SMAD4 SMAD5 SMAD9 SMARCA1 SOX2 SOX4 SOX9 SP1 SP3 SP7 SRF SRY SSRP1 STAT3 STAT5A STAT5B TBP TBX15 TBX3 TBXT TCF12 TCF15 TCF4 TCF7L2 TEAD1 TEAD4 TFAP2A TFAP2C TFAP4 TFCP2 TGFB1I1 TP53 TP63 TP73 USF1 USF2 VDR WT1 ZBTB18 ZEB1 ZFP42 ZHX2 ZNF202 ZNF236 ZNF350 ZNF354C ZNF382 ZNF384 ZNF91
Column: 12610_2025_254_MOESM2_ESM.xlsx-Table_S12-Regulon_name

Genes (642): A2M A2ML1 ABCC9 ABCG4 ACAD8 ACRBP ACRV1 ACSM4 ADAM8 ADAMTS15 ADAMTS8 ADARB2 ADGRA1 ADIPOR2 AEBP2 AICDA AK3 AKAP3 ALG10 ALG10B ALG9 AMN1 ANKK1 ANO2 APLP2 APOA1 APOA4 APOA5 APOBEC1 APOC3 APOLD1 ARCN1 ARHGAP20 ARHGAP32 ARHGDIB ARHGEF12 ART4 ATF7IP ATN1 ATP5MG ATP6V1H B3GAT1 B4GALNT3 BACE1 BARX2 BCAT1 BCL2L1 BCL2L14 BCL9L BCO2 BEST3 BHLHE41 BICD1 BIRC6 BLID BMAL2 BNIP3 BORCS5 BSX BTG4 BUD13 C10orf143 C11orf52 C11orf71 C11orf87 C12orf57 C12orf60 C12orf71 C1QTNF5 C1R C1RL C1S C2CD2L C2CD5 C3AR1 CACNA1C CACNA2D4 CADM1 CALY CAPRIN2 CAPZA3 CBL CCDC15 CCDC77 CCDC91 CCM2L CCND2 CCT2 CD163 CD163L1 CD27 CD3D CD3E CD3G CD4 CD69 CD9 CDC37L1 CDCA3 CDKN1B CDON CENATAC CEP164 CFAP46 CFAP68 CHD4 CHEK1 CLDN25 CLEC12A CLEC12B CLEC1A CLEC1B CLEC2A CLEC2B CLEC2D CLEC4A CLEC4C CLEC4D CLEC4E CLEC6A CLEC7A CLEC9A CLMP CLRN3 CLSTN3 CMAS CNOT2 COPS7A COX4I2 CPM CPNE8 CPSF6 CRACR2A CREBL2 CRTAM CRYAB CTNND2 CXCR5 CYP2E1 DCP1B DCPS DDX11 DDX25 DDX47 DDX6 DEFB115 DEFB116 DEFB118 DEFB119 DEFB121 DEFB123 DEFB124 DENND5B DERA DIP2C DIXDC1 DLAT DLG2 DMD DMRT1 DMRT2 DMRT3 DNAI7 DNM1L DOCK1 DOCK8 DPAGT1 DPPA3 DPYSL4 DRC12 DRD2 DSCAML1 DTNBP1 DUSP15 DUSP16 DYNC1I1 DYRK4 EBF3 ECHS1 EI24 EMG1 EMP1 ENO2 EPS8 ERC1 ERGIC2 ERP27 ESAM ETFBKMT ETFRF1 ETNK1 ETS1 ETV6 FAM234B FAM90A1 FAR2 FBXL14 FDX1 FDXACB1 FERRY3 FEZ1 FGD4 FGF23 FGF6 FGFR1OP2 FKBP4 FLI1 FOXD4 FOXI2 FOXJ2 FOXM1 FOXR1 FOXRED1 FOXS1 FRG2B FRS2 FUOM FXYD2 FXYD6 FXYD6-FXYD2 FYRD1 GABARAPL1 GALNT8 GAPDH GDF3 GLB1L2 GLB1L3 GLIS3 GLRX3 GNB3 GOLT1B GPR162 GPR19 GPRC5A GPRC5D GRAMD1B GRID2 GRIK4 GRIN2B GSG1 GTPBP4 GUCY2C GYS2 H2AJ H2AX H3-5 H4C16 HCK HEBP1 HEPACAM HEPN1 HINFP HM13 HMBS HOATZ HSPA8 HSPB2 HTR3A HTR3B HYLS1 HYOU1 IAPP ID1 IDI1 IDI2 IFFO1 IFT46 IGSF9B IL10RA IL18 ING4 INPP5A INSL4 INSL6 INSYN2A INTS13 IPO8 IQSEC3 IRAG2 ITFG2 ITPR2 JAK2 JAKMIP3 JAM3 JAML JARID2 JHY KANK1 KCNA1 KCNA5 KCNA6 KCNJ1 KCNJ5 KCNJ8 KCNMB4 KCNV2 KDM5A KIRREL3 KIT KLHL42 KLRB1 KLRC1 KLRC2 KLRC3 KLRC4 KLRC4-KLRK1 KLRD1 KLRF1 KLRF2 KLRG1 KLRK1 KMT2A KNDC1 KRAS LAG3 LARP4B LAYN LDHB LMNTD1 LMO3 LPAR5 LPCAT3 LRP1B LRP6 LRRC10 LRRC23 LRRC27 LRRC4C LRTM2 LTBR LYPLA1 LYZ LZTR1 M6PR MAGOHB MANSC1 MANSC4 MCAM MCTS2 MDM2 MED21 MFAP5 MGMT MGP MGST1 MKI67 MLF2 MPZL2 MPZL3 MRPL15 MRPL51 MRPS35 MSANTD2 MTG1 MUC5B MYLK2 NANOG NANOGNB NCAM1 NCAPD2 NCAPD3 NDUFA9 NECAP1 NECTIN1 NEGR1 NFRKB NHERF4 NINJ2 NKAPD1 NKX6-2 NLRX1 NNMT NOP2 NPS NRAS NRGN NRIP2 NTF3 NTM NXPE1 NXPE2 NXPE4 OAF OLR1 OPCML OR10G4 OR10G7 OR10G8 OR10G9 OR10S1 OR4D5 OR6M1 OR6T1 OR6X1 OR8A1 OR8B12 OR8B2 OR8B3 OR8B4 OR8B8 OR8D1 OR8D2 OR8D4 OR8G1 OR8G5 OVCH1 P3H3 PAFAH1B2 PANX3 PAOX PARP11 PATE1 PATE2 PATE3 PATE4 PCLO PCSK7 PDE3A PDE4D PDE6H PDRG1 PEX5 PFKP PHB2 PHC1 PHLDB1 PIANP PIH1D2 PIK3C2G PKNOX2 PKP2 PLBD1 PLCZ1 PLEKHA5 PLEKHG6 PLET1 PLPP6 POU2AF1 POU2AF2 POU2AF3 POU2F3 PPFIBP1 PPP2R1B PPP2R2D PRAP1 PRB1 PRB2 PRB3 PRB4 PRDM10 PRH1 PRH2 PRMT8 PRR4 PTHLH PTMA PTMS PTPN6 PTPRB PTPRD PTPRE PTPRO PTPRR PTS PUM3 PUS3 PWWP2B PYROXD1 PZP RAB3IP RAD51AP1 RAD52 RASSF8 RBM7 RBP5 RCL1 RDX RECQL REM1 REP15 RERG RERGL RESF1 REXO2 RFX3 RGS20 RHNO1 RIMKLB RNF214 RNF26 ROBO3 ROBO4 RP1 RPS25 RPUSD4 SC5D SCART1 SCN2B SCN3B SCN4B SCNN1A SDHD SIAE SIDT2 SIK2 SIK3 SINHCAF SIRAL1 SLC15A5 SLC1A1 SLC2A14 SLC2A3 SLC37A2 SLC37A4 SLC6A12 SLC6A13 SLCO1A2 SLCO1B1 SLCO1B3 SLCO1C1 SLCO5A1 SMARCA2 SMCO2 SMCO3 SMIM10L1 SMIM35 SNX19 SORL1 SOX17 SOX5 SPA17 SPATA19 SPATA6L SPRN SPSB2 SPX SRCAP SRPRA SSPN ST14 ST3GAL4 ST8SIA1 STK32C STK38L STRAP STT3A STYK1 SULF1 SYCE1 SYT10 TAGLN TAPBPL TAS2R10 TAS2R13 TAS2R14 TAS2R19 TAS2R20 TAS2R30 TAS2R31 TAS2R42 TAS2R43 TAS2R46 TAS2R50 TAS2R7 TAS2R8 TAS2R9 TBCEL TCEA1 TCERG1L TEAD4 TECTA TEX12 THY1 THYN1 TIGAR TIMM8B TIRAP TLCD5 TM7SF3 TM9SF4 TMEM218 TMEM225 TMEM25 TMEM45B TMEM52B TMEM68 TMPRSS13 TMPRSS4 TMPRSS5 TMTC1 TNFRSF1A TP53AIP1 TPI1 TPX2 TRAPPC4 TREH TRIM29 TSPAN11 TSPAN9 TTC12 TTC36 TTLL9 TTN TUBB8 TUBGCP2 TULP3 UBASH3B UBE4A UPK2 USP2 USP28 USP5 UTF1 VAMP1 VENTX VLDLR VPS11 VPS26B VSIG2 VWA5A VWF WASHC1 WBP11 WDR37 WNK1 WNT5B XKR4 XKR7 YARS2 YBX3 YEATS4 ZBTB16 ZBTB44 ZC3H12C ZMYND11 ZNF202 ZNF384 ZNF511 ZNF705A ZNG1A ZPR1 ZW10
Column: 12610_2025_254_MOESM2_ESM.xlsx-Table_S18-Gene_symbol

Paper: PMC11863433
